Paper: PMC9768497 (part 5 of 8)
Gene lists read by software from the paper's tables and supplementary files (Rummagene). Names were converted to human gene symbols, whatever the organism studied; row order is not kept.

Column: Table1.xlsx-S1-Unnamed_6
Caption: Click here for additional data file
Genes (2198): SLC25A35, PIANP, TARS2, LZTFL1, GSTCD, NUDT6, ZYG11B, PRKDC, TIPE1, CPD, TMEM178B, ZNF214, ERBIN, ARL6, HOXC9, ALOX12, VGLL3, TXNRD3, CEP128, AFG1L, MTMR10, SKIC2, PBRM1, PDP1, CENPE, CCDC120, PXDN, CKMT2, PPM1B, PPIL2, RAD17, CDH2, BPTF, ARID2, LMTK1, DBP, DNAH6, MBTD1, FRMPD4, EFCAB14, PLA2G12A, DCAF5, ARHGAP24, ZNF391, CPAP, NOVA1, AFG2A, REPIN1, ZNF608, KIF22, RPS6KB1, CTC1, ADAM12, JHY, TBC1D22A, BORA, KIAA1143, ASXL1, TBC1D3D, CCDC190, NEK1, R3HDM1, TXNIP, RCN3, DSC2, KIF18A, KIF14, SLC9A9, AFAP1L1, FAP, TCTN2, PHF6, BCKDHB, ABRAXAS1, ZMYM3, ANKRD28, SMAD9, MAVS, ZNF230, DOP1B, CREB1, SASS6, USP44, TMTC2, PKN3, IFT74, NIPSNAP2, FOXP2, CXADR, FSTL1, EPHA5, ZBTB37, PRDM5, ZNF682, CD37, GPR137C, NECTIN2, KIF13B, PDGFRA, LRFN1, TRHDE, MARF1, TRIM37, MAN1A2, SKIC3, SLIT3, CNRIP1, RBBP9, PLK4, DACH1, KDM5B, DOCK6, MPP2, LIPE, EVI2A, CFAP46, SUGP2, HYKK, SMARCC2, IFT122, WDR35, CCDC191, ASB13, ZKSCAN7, PDSS2, DPY19L3, DENND11, ABHD10, RTKN2, PNISR, CDKN1B, ADGRL3, KCNAB1, GOLGA8A, MYO1F, EHD2, KIAA0319L, MTCL2, FAM20C, NFE2L3, AKT3, SKA2, YPEL2, SUN2, RHOBTB1, PIGM, PHIP, CNTRL, GYG2, PRRT2, DDR2, RAB36, IFT81, IQCK, KIF24, SLITRK3, ERLIN2, CLK4, FAM120B, PPP3CB, WDR27, SLC4A8, E2F5, ADAM9, LMTK3, CORO6, HOXA2, GLT8D1, KCNMB4, LDAH, FAM217A, SGO1, ZNF618, METTL15, CDKAL1, NID1, C17orf100, PCDHB10, ZNF512, ACSF2, ZNF480, TBKBP1, WDSUB1, ANPEP, SH3KBP1, FRY, L1CAM, SPTBN1, TK2, COG8, TIAM2, B3GALT9, MSS51, SYT14, SPDL1, DMXL2, FANCB, EEF1AKMT2, COL8A1, CPED1, ERCC6, TSPAN19, POLQ, EME1, RNPC3, TPD52, TTC12, CFAP57, CACNA2D1, ITGA4, SSC5D, GNG7, CATSPER2, NINL, CAPN5, SCAMP1, CCNA2, HID1, RSKR, FUT2, GDPD1, VPS41, CYP2R1, USP30, IL31RA, CEP97, ZNF132, KIF27, CACNG4, ODF2L, SLC66A3, PBX2, THAP8, DHX32, FYCO1, TRIM62, HEATR5B, EVI2B, ARID4A, PDK2, PURG, NEDD1, NLRC5, SEMA3E, ZNF362, SMIM5, TLCD2, PAPLN, AP3B1, EIF2AK2, TAF9B, UROS, ZBTB18, EFHC2, STAT1, CFAP210, KCTD7, SORBS2, DLX6, PGGHG, SEMA3D, SPOCK3, SYNJ2BP, ARHGEF25, TBC1D8B, RECK, USP34, ABHD2, GTPBP2, POU2F1, ACACA, VMP1, MAP2K5, C1orf50, SPTBN2, MTHFSD, SFXN2, B3GLCT, ZNF318, TRAPPC11, MAP7D3, LRRC27, SCD, RARB, IL34, CEP250, ZNF483, COL1A2, COL1A1, KLHL5, ARNT, TOM1L2, SLC11A2, SNX27, WDPCP, NEXN, NAV1, ANLN, MANEA, FAM120C, ZFP62, FAM117A, PIK3C2B, NTNG1, CACNG7, CACNA1A, LCTL, KCNMB3, KIF4A, STAG1, LIAT1, AURKB, DENND1B, AMIGO1, EIF3C, KNTC1, NHS, KLHL27, MAML3, XRCC2, PCDHB13, CCDC149, PAK3, ZNF627, DPY19L4, ABCA5, CCDC150, SPN, MME, SEPHS1, CDC20, HACD2, VPS13A, DYNC2H1, KIF23, BTN3A2, STK11IP, CLOCK, HOATZ, MINDY1, RUFY1, NTN4, VRK3, C22orf39, C2orf68, TPR, SCN9A, WIPI1, TROAP, FAM227B, ZMYM1, ZNF117, DNAL1, SCRN1, ATR, VANGL2, PLEKHA2, CDK1, PPM1H, FANCI, XRCC4, LRRIQ1, MAPDA, TIMELESS, ACBD7, ZNF75D, ROBO1, LMBRD2, COL11A1, ADAMTS2, SMC2, STXBP5L, SPAG5, PALM2AKAP2, NME5, ORC2, MAPK10, FOXO4, SYNGAP1, ME3, APPL2, CUL7, CYTH2, DOCK9, CAMKMT, SLC1A1, AP5S1, ARHGAP32, PTPRG, SRPX2, GALNT7, SH3PXD2B, FOXRED2, APOLD1, ATG16L2, ZBED3, USP19, ALDH6A1, CEP44, ABI2, EIF4G3, NCAPH, ARL6IP5, SLITRK5, ZNF571, ZFC3H1, CCNB2, MRTFB, LTBP1, ZFP3, CC2D2A, PTPRJ, DSTYK, COPG2, NRK, TMTC4, EGLN1, FAM13A, LAMA5, ATP6V1A, DOCK7, TRPC4, FASTKD1, UACA, EYA4, GBP2, NXF3, PLEKHH2, NR3C2, FRK, TAB1, ARHGEF12, FANCD2, ABCD4, HERC2, ATG4C, BRCA1, CEP55, PARPBP, SPIDR, EIF2AK1, FBXO5, INTS8, FBXO9, GCNT2, WDR17, SCUBE3, IQGAP3, UGGT1, STAT2, SYNE2, GNS, KYAT3, KCNIP2, NIPSNAP3B, FBXO16, CCBE1, KCTD19, TMBIM4, GPHRA, PHYHD1, EXD2, SAMD11, ENOX2, PKP3, ZNF714, GLRB, ERCC6L, NBEA, KPNA2, FIGN, CTNS, GIT2, SPEF2, LRRK1, USF3, CTPS2, DYNC1H1, STEAP3, SNAP23, UMAD1, DRC3, KANTR, EPG5, EHHADH, SLC46A3, KCND1, EFNB3, CARD8, MTR, PRR12, CCDC30, METTL25, ALDH5A1, SLC43A1, COQ9, CEP290, CPLANE1, EPB41L5, TMEM71, VWDE, NCKAP5, CRYGS, SCFD2, DCAF8, FBLN7, NOMO1, MEIOC, PPWD1, BRD3OS, LAMA1, ZNF638, ATP11A, RAB3D, ITGA1, RHNO1, DDHD2, SYT1, NUCKS1, ATP11C, NAPB, FN1, DIAPH3, SARS2, SAPCD2, CHST12, GLB1L, SLC9A7, ZNF681, SPG11, RSBN1, SLX4IP, DBF4, MTERF2, PCDHB9, HMGCL, WDR19, ADAMTS3, ABCA3, RUNX2, AGFG2, TUBGCP5, CDKN2C, TCP11L2, SMC1A, ERCC2, TLCD4, HFE, IFNE, AKNA, CAP2, NIF3L1, SCN5A, CKAP5, APC, GABBR1, XRCC1, PIAS3, DCTN1, CCDC136, PMS1, CRYZ, MGAT4A, FABP3, KAT6B, ZNF852, CCNF, FGF5, ATOH8, TMEM184A, PABPC4L, GMPR, ATG10, BTBD8, APH1B, DRP2, MID1, NUDT16, ZSWIM5, LIG3, MORN4, KIAA1671, TMCO4, GRAMD4, IDH1, POLA1, ODAD2, ARSJ, SIPA1, ECHDC2, TMEM94, SPMIP4, FAM135A, RBFOX2, DST, NRBP2, ACCS, CA5B, LTB4R2, HASPIN, SLC25A42, APBA1, BCAM, DDX60L, EDDM13, ZC3H6, USP27X, CYB5R5, MAGI3, USP13, ZBTB20, RNF157, MSRB3, PPP1R12B, SAMHD1, GOLGA8N, FMO4, PIGB, CCDC66, CCDC163, PLSCR4, TFDP2, MYO7B, PAPPA2, PGM2L1, BCR, TUBD1, CCNG2, DCAF6, AP3S2, ZNF599, VANGL1, EFCAB7, GRAMD1C, ZSCAN30, KDM4C, APOOL, ZFYVE9, LEPR, RNF145, DNAAF10, BIRC5, CCDC102B, CEP70, NEMP1, OIP5, PLEKHO1, PXMP4, PLAG1, ADAMTSL3, SFI1, CLCN3, TRRAP, CLEC16A, PATJ, MCCC1, MSH5, SULF1, TMCO6, ZNF169, BBS9, PTPRS, CUL4B, DIO2, ASPM, CDK5RAP3, TBC1D17, ZBED8, RNF141, SNRNP200, LXN, MYOF, AP3M1, TRIM46, TSPYL4, SAMD12, HSD17B1, ATP8B3, CPAMD8, ASH1L, DCAF10, TUB, ZZEF1, XPNPEP3, ST3GAL5, DNAJC30, MECOM, SMC4, ZNF763, GOPC, CPNE3, DNAJC10, REC8, NFIC, CDKN3, FBN1, SERF1B, ZDHHC23, PACS2, MKKS, FILIP1L, VIPAS39, TTC23, YTHDC2, OR2W3, DISC1, KDM3B, PHF23, MYCT1, GPRASP3, PTCD3, DDX17, KDM8, GLG1, LYRM7, HERC1, PCBP3, PPP2R3A, CNTROB, ZNF613, TTC14, DOCK3, SENP7, PCMTD2, GLI2, TPX2, CENPC, NSD2, SOX5, PGRMC2, PRR11, GGA3, MRPL19, LMO7, MTIF3, PDGFRB, MED7, CPA3, CDK19, NMU, ZNF165, ARID5B, INCENP, ZNF138, NMNAT1, TMEM260, DMAP1, RUMY2, NR6A1, HOMEZ, CDRT15, BKGD, NFIB, PACS1, PRKAA2, NALCN, SHFL, GRIP1, PIGZ, CCNB1, HLCS, LRRC7, GBP4, CAPS2, CDH18, RNF170, APOL1, ATG2B, SEC24D, IFT172, PC, AGER, GFRA1, TOX, CDC14B, CPLANE2, ASAP3, PCDHB16, PCBD2, ANXA3, CRISPLD1, CEMIP, GLIS3, RNF207, ELMOD2, SMIM14, NCOA2, ARL14EPL, FOXM1, DROSHA, RALGPS1, TMEM237, USP28, FHIP1A, PPP2R3B, CABLES2, TPCN1, MILR1, DIPK1A, HLA-F, CRIM1, UBR2, ANKRD36C, GALNT5, PRKD1, SUFU, ZSCAN23, H6PD, AASS, PPP1R13L, ABLIM3, ESPL1, LAMA3, MYPN, AMOT, FIG4, D2HGDH, KMT2D, FKTN, DGLUCY, PAIP2B, COL4A2, CDK14, VMAC, LIMCH1, LYPLAL1, GPR173, NPAS4, STAT6, SEMA5A, BUB1B, SNX29, PRRX1, ZNF514, C6orf163, RCOR3, ALPK1, TRIM6, DMXL1, CCDC77, CPSF2, FHOD3, TNS2, PXK, USP21, ZC3H10, GPSM2, FPGT, RNFT2, FMN2, ZSCAN31, BDH1, ZNF331, MSRB1, VASH2, KLHDC10, RHOT1, ANP32E, SAMD9L, GOLGA2, MEGF8, APPBP2, RFX2, C4orf33, OSGEPL1, SALL2, SH3D19, SCN8A, PCYOX1, FAM227A, MELK, MAP9, CDCA2, GAS2L3, LRRC75A, SAMTOR, MBTPS2, RELN, VPS16, ERBB2, PIERCE1, SPACA9, COL5A2, ZDHHC21, IFI44L, LARGE2, ST8SIA6, MYH10, PAM, FAT3, SGO2, TGIF2, UGGT2, TTLL7, ST3GAL3, FIRRM, TARBP1, GAB3, ZFYVE28, TDRKH, ATF2, MBNL2, GRIPAP1, LTBP3, BBX, COL5A1, WASHC2A, ERV3-1, CNTLN, TICRR, CCDC125, PHLDB1, TTC3, SLC16A4, COX18, PPP1R3E, PIH1D2, POLI, ZNF609, TRIQK, HYLS1, MRPS27, RNF213, SLC44A2, CRYL1, THSD4, RGS7, BBOF1, VPS35L, KIF20A, PLD1, LRTOMT, TMEM187, TMEM67, A1BG, ZNF404, KIAA0513, UBE4B, ARHGEF39, ZNF606, PREPL, CFAP69, FAM114A1, SYTL3, CPS1, MAGED1, H2AZ2, EFHC1, DNAH5, ABR, MGAT3, SLC38A10, CTSS, MPST, KIFC1, COL18A1, ARHGEF28, CTIF, ANKRD18B, GABRE, ICA1L, ARL17A, ZNF512B, EPB41L2, ATXN1, CDC25B, WDHD1, PGPEP1, SORT1, OLFML2B, PSKH1, SPA17, STRADB, RPH3AL, CLDN18, NFATC4, TMEM107, HERC4, NDC1, CDAN1, TECPR2, AFAP1, RPS6KC1, CENPF, TENM2, TPM1, SCAPER, SLC25A27, ZNF839, TOP2A, FBXL7, DOCK11, GPR176, CCDC18, RUMY1, RNASEL, DSN1, BCAT1, ZNF106, TRMT10A, ZC3H12B, TMT1A, PLCB4, SCRN3, LRBA, VPS53, MYRF, DHX57, AP2B1, ATP2C1, ITPR2, PHF21A, GIPC3, SCYL3, CDK5RAP2, ARSD, NCSTN, CRTC1, APBB1IP, ITFG2, CCDC138, NDRG3, EEIG2, ZNF417, ARHGAP18, HSPG2, ATP10D, CDKL2, CUL9, DIAPH2, DNASE1, NAALADL2, PDE5A, HEMK2, LEPROT, BRD8, RSPH3, CSTF1, POC1A, CCL2, AMDHD2, USP40, ITGA5, UBAP2L, NLGN2, BABAM2, GEN1, KLHL36, VPS45, PEX1, REEP3, LMF1, RGS9, FZR1, ABCA2, KALRN, TEKTIP1, SLC29A2, MIA3, JMJD8, GNAO1, HPS3, MIS18BP1, SIM2, SLC35D4, RPGRIP1L, ANKRD26, TMEM245, N4BP2L2, AGO4, SLC24A1, ERMARD, ARFGEF3, C1QTNF3, PPIP5K1, PIGV, PRRT3, AGO1, DYSF, CDCA3, EHMT2, ZNF70, MAML2, ATP7A, EEFSEC, CTBS, PPIP5K2, NUSAP1, NCAPG, JAM2, OCLN, JADE1, TTBK2, ETV1, ENAH, PDE4DIP, TCAF1, SOS1, PLK1, MYO18A, ZNF556, CCDC169, PDGFD, DNAJC28, MAGI1, DENND5B, LRCH3, ATP6V0A1, ANK3, MAP4, VPS33A, C1QTNF6, MBOAT2, TRMT1L, NCAPD3, TSSK4, PNMA2, ARHGAP12, CEP152, LAYN, NDC80, PSG6, SLC7A2, HIP1, MOCS1, ZNF827, CCL28, HMMR, ZSCAN16, MICU1, ZNF443, DOCK1, SDK1, ARHGAP17, TDRD3, RNF26, L3MBTL3, EGF, DFFB, CBX5, SEC14L1, CHRDL1, USP33, NUMA1, CEP295, PAX6, PIP5K1C, PMFBP1, RIMKLB, CEP126, SV2A, PEX11A, LPP, CCDC127, ST6GALNAC5, TTC31, DYNC2LI1, SMARCD3, FBXW9, MFN1, DPYSL3, AGTPBP1, ELOVL6, DIS3L, ZNF519, SMARCA1, PSG9, RGS17, ARHGAP29, DEPDC1B, BTD, CDK15, TFAP2A, ZNF774, RAB9B, CHN1, CABIN1, HECTD4, RWDD2A, MADD, CTNND2, GPX8, INTU, COG4, FBXO36, PHOSPHO2, ATXN7L1, RBMS3, STK38, RBL2, SKA3, GBP5, SLC35B4, CTNND1, SLIT2, ZBTB40, ZNF76, MSI2, ZHX3, NBEAL2, TBC1D9B, CCDC88A, VPS52, TANC2, SZT2, CKS2, ZSCAN20, TMEM170B, DEPDC1, ZNF248, MTHFR, PRR16, CLSTN1, HEXIM2, AHRR, ZNF280D, SLC27A3, TMEM44, GPNMB, HP1BP3, DNAJB5, RIMS3, PITPNM3, RPS6KA6, NCAPD2, NIPAL2, LMLN, CRADD, CCDC80, GIN1, FCSK, DLX4, CEP68, ATM, MPDZ, TRIM58, ZKSCAN3, HEXD, SYTL5, HSD17B4, ABCA7, TECPR1, LIMK1, STAU2, SYNRG, ECT2, APBB2, JMY, HUWE1, TTC13, DMD, TENT5B, EXOC6B, SETDB2, NFASC, CENPI, MUC1, WDR31, INTS3, ARHGEF6, GPR155, LRP2BP, MFSD8, CCDC85A, TRMT10B, PDK1, IGF2BP3, SMARCAL1, PPP1R21, ZNF610, GLIS1, SAMD9, GTF2I, TP53TG3D, HBP1, TLL1, MYBL1, NNMT, PARD3B, TBC1D5, TRIM17, ZNF652, PEX19, RASA1, C21orf58, WWC2, STIL, LRRC8D, CCDC146, CALCOCO1, EPB41L1, JPH2, DCHS1, SULT1B1, KANSL1L, LCORL, PHKB, TLN1, ATP9B, TNS3, PNPLA6, DYNC2I1, CENPP, LUZP2, NRIP2, SEMA6A, WNK3, EXPH5, LSS, NDUFAF7, VEPH1, PCIF1, GTF2IRD2B, NBAS, ITFG1, FAM78A, NCOA1, TTK, GYS1, DBT, ARPIN, ZRANB3, TAF6L, ORAI2, MXD3, BTBD9, NECAB1, POLG2, UTRN, SKAP2, SPTAN1, SYTL2, ZKSCAN1, SLC17A5, ARB2A, DPP8, WDFY3, ALDH3B1, DUSP19, NFS1, PRR36, ARHGAP35, CEP192, PRR3, ANKS1A, MPHOSPH9, SLC12A6, SUCLG2, TTC8, LRRIQ3, DNALI1, ARHGAP19, RAB40A, NRDC, ZNF559, IPO9, IFIT1, ACADS, MYO9A, CEP112, CALCRL, GOLGA6L9, OR2I1, CHD3, MTBP, CKAP2, ZNF396, FZD2, ZNF382, USP54, RABGAP1L, CRMP1, TRPM4, GFI1, ELMOD3, MEX3A, MLPH, UBXN2B, CASTOR2, CC2D1B, CBY1, TMEM8B, SNPH, RASGRP3, DRC10, EDEM3, NCAPG2, TMEM53, ZFPM2, NEK2, ACBD4, LURAP1, DZIP3, ITSN1, NBR1, GCNT1, SBF2, GATB, BRCA2, MDC1, ADGRG2, DENND4C, ARSG, IFT80, TEC, RACGAP1, TTLL5, IGF2BP2, FMO5, ZKSCAN8, CDCA8, ZNF99, SHCBP1, ARNT2, ARMCX4, SOX12, KDM4D, ANK2, FBXL2, MEGF6, KBTBD3, RARG, TMLHE, KLHDC1, TENM3, NEK6, ZNF397, SLC41A2, RTL3, REPS2, GOLPH3L, MXD4, CFL2, ZNF43, FAM133A, LMBR1L, DARS2, DTNB, VPS39, PDE1C, CYB5R4, PCDHB14, TCF4, IFT88, STAC2, CD47, ZNF616, R3HDM2, TRPS1, SEC31B, ENPP1, STAT5B, ACP6, ZNF439, TBC1D4, NAPEPLD, AHCYL1, CROCC, PLIN3, C2CD5, DCDC2, UVSSA, ATRN, ELP4, PCYOX1L, ZNF573, METTL4, CLK2, SHOC1, RAB6B, TNS1, GABRA3, AK9, ZNF589, SEMA6B, SLC30A9, GIGYF1, GOLGB1, KIAA1328, SGSM2, RUNX1T1, SMIM8, CPPED1, STXBP4, BLTP3A, GALC, DNAJC27, RB1CC1, ABTB1, SYCP2L, POGLUT3, NFIX, TBC1D16, STX7, BTN2A2, ZFHX4, IL17RD, FBXL17, SEMA6C, ZDHHC2, MRE11, GLCCI1, MPI, DLG1, GTF3C2, PIGK, YPEL1, CLASP2, PRR14L, CIT, LANCL1, CALHM5, PRC1, SLC9A6, SPPL2B, OPN1SW, CIP2A, KCTD21, SHC3, CAD, DLGAP5, LMBRD1, OMA1, SLC16A7, AMN1, ZSCAN26, DPYD, SEZ6L2, ADAM22, TRMT2B, ARMC2, ITGAV, NXPE3, KLF12, TMTC1, H2AC13, CRYBG1, ADAMTS12, LYST, CFAP44, ARHGEF1, JRK, L3MBTL1, CBX7, CLIP3, AFDN, WASHC2C, ZBTB26, TRIM5, USP49, SUOX, ZNF182, ADAM21, PER3, TGFB2, TSC2, RUMY3, CCDC180, DNM1, ERMP1, DYM, KIF7, GIGYF2, AURKA, PIF1, CD109, CETN3, DNAJC13, KLHL24, ALG10, MKI67, SYNE1, COG5, SDCCAG8, SLC38A7, ZSWIM1, EVA1C, XYLT2, MED12, KIF16B, CDC25C, UFL1, PCDHGA6, RNF123, FAM161A, PKD2, FSIP2, APLF, NDUFA7, GPRC5B, TNFRSF19, SCMH1, ENTPD5, LRP1, RBMS2, MTMR4, ZGRF1, STRBP, SLC38A6, ZNF680, CELSR2, ORC3, CTSK, KCNT2, FAABTP, HOOK3, MATN2, ADGRA3, SLC25A23, HLTF, PLS1, OTUD7B, PEX2, MED25, TUBA1A, AP2A1, COQ7, NUCB2, PUS7L, BCL3, ACAD10, GRIN2D, BMPR2, NIPAL3, COL12A1, CHD6, TUBGCP6, DEFB131B, PIGN, ERLEC1, NHSL2, DPY19L2, AASDH, MMACHC, EDIL3, CCDC61, SENP8, NID2, SSH3, BAHCC1, NUP210, FANCL, RSRC1, IQCH, TTC28, AGAP2, LRRC20, ZNF624, LPIN2, ANAPC1, VPS54, ZFP14, BICC1, LRRC37A2, HOXB3, CMTM1, COL4A5, ADAMTSL1, HLA-DRA, KIAA1958, BRIP1, EVI5L, PHLDB2, DENND2A, CDC27, TET1, DAG1, KCTD20, RFX1, GALNT13, FANCM, LRP8, BBS12, MAMSTR, DDX60, PAN2, CCDC126, LRRC37B, ABHD6, AKAP13, ADAM28, TSC1, ZNF554, ZNF93, DLG4, HEATR5A, BNC2, IFT70A, NCAM2, CSAD, KAT14, BRD3, SPATC1L, NPEPPS, ANKRD23, ACADSB, TUBG2, ARL6IP1, EXOC6, DIS3L2, FTO, NUF2, GPR135, ARL15, STK36, CC2D1A, ICE2, CGNL1, FBLN2, HMCN1, LZTS3, TLN2, AGL, CLCN6, HECW1, PROS1, HOXC10, PTGFR, NBPF3, ZNF385B, NIPSNAP1, LAMB2, KNSTRN, FER, ZNF713, DLG3, ZBTB3, JAK3, TMEM79, CLIP4, ARMCX2, INVS, KIF20B, STXBP5, MDGA2, ENTREP3, SEC22C, DRC2, TMEM106A, SPACA6, SSBP2, SLC9A3, PINK1, BLTP2, MUSK, SSTR1, SLC16A2, OXTR, RFX5, VPS50, METAP1D, CYBB, TTLL1, FKBPL, PCDHB11, ATP7B, BTN3A1, AKAP6, CENPA, DEPDC5, BMPER, FGD4, FAM184A, ZNF438, CHURC1, C6orf89, WDR62, TMEM117, ANKRD30B, TCEANC2, BBS10, CPZ, EXTL2, ZNF221, GOLM2, SNX19, VPS13D, WDTC1, RTKN, SEL1L, LINGO2, NALF1, SACK1D, CORO2A, INPP4A, ABI3BP, CDC42BPA, COG6, PIEZO2, RFX3, NNT, PCDHGA9, IFT140, HOXC6, C18orf54, C5, CTH, GLMP, SAMD15, VAMP4, ALMS1, PSRC1, NSL1, FDXACB1, WDR5B, SPC25, VPS8, PTPRF, GKAP1, PRKCA, THADA, ZER1, LLGL2, ADD3, BBS2, TRIM69, ARHGAP6, PILRB, KRTCAP2, CYP24A1, PPP2R5D, CLCN5, DNAAF11, CRAT, PAQR8, TRERF1, DMAC2L, ZNF594, HIBADH, SLC30A4, CHRM2, HSD17B11, TRIM66, TIA1, KCTD16, SLC12A8, DAB2, TRO, NUDT12, LYPD1, RHOBTB3, ANKRD44, MAN2B2, SCLT1, FAM8A1, FBN2, TXK, CFAP263, GRK5, CCDC7, PUDP, MMUT, SKA1, RAB3B, FAM78B, TBC1D19, AXL, STK33, STX17, PDE7B, MNMIP1, HJURP, BTN3A3, PROSER3, PABIR3, TMEM143, SHTN1, KIF2C, SERAC1, LAMB1, DNAH11, PARP9, ANKRD52, MYEF2, ATG2A, XYLT1, MEIS2, MLH3, KIZ, EML6, USP24, PARP4, BCAS3, RNF214, MACF1, SLC35A5, ALAD, SLX4, BLTP1, LRRC37A, VPS13B, TBCK, WASHC5, ADGRG6, MAGEC1, PPARA, ATF6B, NRXN3, WIPF1, ZNF891, BEND7, PI4KA, IQSEC2, NBEAL1, GEMIN8, ZFYVE26, EXOC4, FBXO43, FANK1, ZNF793, TRIM59, SHPRH, GRIN2A, DEXI, ZNF500, ZNF225, PTPRA, SATB1, TAF8, SLC35E2B, FLOT2, DTWD2, TEX22, ZNF429, FKBP11, UFSP2, POSTN, NCOA6, PECR, FBXL20, EVC, IPO8, GTSE1, HTR1D, AGPAT4, TBC1D31, ADCK1, REEP1, CDH6, ARID1B, BTBD2, NPHP1, CCDC171, PLCG2, RAB5B, KATNIP, PIK3C3, PLA2R1, SPTLC3, GULP1, ABHD18, LACTB, TNRC6B, CREB3L1, SYT11, MTOR, SPATA17, SRBD1, SWT1, ADAMTS10, ANP32A, PEX11B, OBSL1, PCYT2, C1RL, NEK9, ABCB8, SLC18B1, INTS9, NR2F2, PPP2R5C, ZNF66, TOP6BL, COLEC12, EXOC2, G2E3, NUP133, GPC6, SPAG16, KIF5A, ZNF471, IGF2R, WFS1, RUFY3, P2RY6, DTNA, CKAP2L, CARF, GREB1L, BUB1, SPRED3, STS, ANTXR1, PCDHGB7, ARHGEF9, MYLK, ZMYM4, RAB3IP, SMYD3, C1orf226, KIAA1549L, ARHGEF33, RAD51B, NEIL3, GTF2IRD1, GOLGA1, TNC, ERBB3, MYO1C, PRKACB, C5orf24, DENND4A, RABL3, OSBPL7, MBD5, PSIP1, PHKA2, NOSTRIN, LIX1L, SHC2, TBC1D32, GPALPP1, TUT4, PBK, CLHC1, SMAD6, ELP1, ATPSCKMT, RNF150, XRN1, SNX14, LMAN1, NFKBID, KIAA0586, DNAJC16, PTPRM, RHPN1, PAPPA, NOVA2, PLEKHG2, COX15, ZNF605, ZNF517, SPC24, BDH2, HDAC6, IFT38, RGP1, ZNF85, MKS1, COA5, ZNF493, KATNAL1, UBE2D4, TNIK, UBA7, BIVM, STON1, ALCAM, NREP, ENTPD1, MICU3, CEP57L1, NEO1, CNTNAP1, ARHGEF17, PCLO, BAZ2B, PAQR5, RECQL5, CYP1B1, CD163L1, TP53BP1, RALGPS2, TFB1M, PFAS, USP9Y, IRAK1BP1, ZNF575, CERKL, NLGN1, SLC4A4, ATF6, TCTN1, CFH, SMAD3, BMF, LIMS2, KMT2E, KLF9, TBL1XR1, GALM, RIBC1, GRIK2, ZNF253, PARS2, TESMIN, CAB39L, UBN2, STYX, CCAR1, SLC26A2, MNS1, HDAC4, PAFAH2, TTF2, HNRNPUL2, MYH14, TCEAL1, CCDC39, GBA1, MITF, DOCK10, ZNF691, NACAD, BRWD3, TMEM106B, NAA40, ZNF555, TOP2B, SIM1, CERT1, RBM43, HMBOX1, TRAPPC9, KLHL22, NEGR1, TACC3, KDM5D, GPR39, ZNF521, TFPI, PRUNE1, ARHGAP11A, AAK1, ATF7IP, DBF4B, LYZ, CMKLR2, NHLRC2, FBXW8, CILK1, ITGA11, ALDH16A1, KIF11, CPM, PAAF1, PPP1R26, TMEM50B, AHCYL2, ZNF607, LOX, ATP9A, SPTLC2, NCKAP5L, MYO5C, SLC30A6, AP5B1, PBXIP1, ZFAT, ACTBL2, BCL9, ZNF395, PPP1R9A, FOCAD, ARL17B, UBR4, SEMA3A, DDHD1, CCDC14, MEST, TMEM139, KNL1, UBE3B, RALGAPA2, PCDHB5, FAT4, COL4A4, DENND3, GPR85, MRC2, AK5, BCORL1, HOOK1, KIF18B, CEP162, ETFBKMT, GVQW3, ZNF81, KIF15, RAB26, SNX30, KRT80, DHTKD1, ZNF572, CFAP91, HACD4, ARMC9
